Paper: PMC8293916
Gene lists read by software from the paper's tables and supplementary files (Rummagene). Names were converted to human gene symbols, whatever the organism studied; row order is not kept.

Column: Table_1.XLSX-Sheet1-Gene
Caption: the 19,050 genes, were identified and these were associated with toxic effects of PM2.5 (**Supplementary Table 1**)  Top-rank genes with a high number (4–6) of unique sgRNAs involved in PM2.5 toxic effect. Average: Sum divided by count; Count: The unique sgRNAs number of the gene; HGLibA/Bxxx; Code assigned to each sgRNA in the GeCKO Library; sgRNA: Short-guided RNA; sum: Total number of sgRNA readings per gene. Data are representative of three independent experiments with n = 3 (Mean ± SEM), normalized by NC group  Click here for additional data file
Genes (599): PORCN CDH17 FOXN2 WDR83OS CASP3 SLC35B3 FANCE JPH3 OCM2 IL22RA2 CALML5 PLCG1 EDARADD IGFBP7 CNN2 PAQR3 ZNF670 TM4SF4 OXSR1 NMRAL1 ZNF367 SYNDIG1 OR1I1 NTNG2 DOCK9 TRIM25 KCNJ8 SLC5A5 ZNF529 KLHL28 MT1M SPOCK3 IL10RB ELOVL7 PGAM5 SLC43A1 TDRD3 ONECUT2 CD84 NEUROD4 NUP42 CRYGD RAP2C TAS2R42 RIPPLY3 GGCX SYNDIG1L ACSS2 AICDA CYP4A22 OR2J3 PDE4B PKD1L1 GPATCH2 MANSC1 MATN2 KLRF2 FAM120C C11orf52 QTRT2 VAX1 WLS SLC6A19 CFL2 AGFG1 PPP1R11 ZNF304 SLC24A1 LACTB2 ATP1A2 SASH3 CACNA2D4 CACNG2 SLIRP SENP3 GIN1 GABRA3 LDHC LUM XDH SLC22A23 ILKAP IL1RAP MAP4K3 CPSF7 FIBCD1 GPX2 FHIP1B PCBP3 GATA3 TSPAN32 SAMSN1 CTRL GSDME KLHDC1 FOXN1 ZNF672 RNF214 SLC35F1 USP21 ASCL5 CHADL ZNF311 BANF2 MATCAP1 KCNA4 PRAMEF1 CPA6 DDX24 OR2B2 KCNH6 HNF4A GCAT ZNF791 LRRC3B RBMY1D KIAA0232 TAS2R10 MZB1 PTGFR RNASE13 NIPAL3 RGL4 IPO9 KRT80 ATG2B ADORA2B LIN54 DEFB129 DDX11 COL1A2 GLRA2 TMEM61 AK1 NR4A3 SRPRB GRB10 TAOK1 SREBF1 ZIC5 HCAR2 FAM153A C1S FBXO42 ABLIM1 CNTN4 ESYT3 MANBAL RUNX3 RASL12 DPYS ENTHD1 HSPA6 GPA33 DCBLD2 CUL4B IDH2 SP100 AKAP13 DSTYK ZNF581 OR3A3 TSFM YEATS4 CEMP1 C2CD5 COX7B ZNF830 OR5K1 RFX8 ATP5PF ZNF571 IFT74 SEMA4D ZNF347 COL5A1 ETS2 DEAF1 USO1 ZSCAN18 TBCD RHOJ OR52I1 IRX6 SLC61A1 RRAGB U2SURP ATPSCKMT PI4K2B KPNA4 UPP1 TESMIN PHLPP1 SNRPB SAXO4 QKI SFTPC GDPD3 TTC28 STK39 CALML4 BPHL SLC4A11 C17orf58 RIC3 PLEKHA8 ZNF775 RAD1 PITPNM2 PARP12 SIRT4 MPRIP PCSK1 KRT77 BET1 CEACAM3 ZSCAN21 GLI2 RECQL5 PRODH APOC4 GPR34 CHRNA3 KCND1 ASCC3 CYP4F22 COPZ2 ATF7IP SPICE1 ACMSD PODXL2 NAA35 PIGP ZNF594 GRK5 CYP26B1 FBXW5 PHF11 ETNPPL TRABD CTPS2 ADCY9 RUSF1 GFPT2 GPNMB CARNS1 OLR1 EPPIN GLRA3 ALPL FMN1 ATP9B PRKCSH C2orf42 CSTPP1 ANK3 RDH16 MRC1 TMPRSS11A KLRF1 BAIAP2L2 ALDH1A3 PIK3R1 LRP11 SLC37A4 ZC2HC1A SRRD PCDHB12 H2AC8 C1orf146 OPTC MORN2 TASL OR4A47 BARHL2 PPOX PARP16 BCL3 VAV1 SHPRH TREX1 BMP6 TNPO3 ABHD12 HNRNPF CCDC159 LDB3 PLXDC1 RELL2 NAGLU ZNF566 TSPAN4 SIRT7 ZNF93 RAI2 ALPK3 ZNF492 MMP19 CLEC3A IL7 GFRA4 BHLHE40 DENND1A ALKBH4 PTGR2 C12orf71 MXD1 IQCB1 MYH13 XIRP1 HBP1 RALYL CRYGN PAGR1 BLTP3A CFAP221 WDR3 ADISSP PKDCC SYTL5 ADRB2 DDC KMT2E ATP5MC3 PCDH7 CALHM2 PRODH2 TMEM191C SULT1A3 AKR1C4 CRTAP UAP1 CMAS ANGPTL1 TRPV6 ARAP1 ASIC5 APOE MYO1D OR8S1 KCNV2 HACD2 ADAM33 SIRPB2 MAGEB16 NBEA MRPL58 MAT2A CNST FLT1 CD3E GGTLC1 ADAM8 FKBP14 NIPA2 SGMS1 PSTPIP2 KLRC4 OR2T29 SP8 OR6T1 YWHAE NPC1L1 HOXA7 ZNF444 SLC25A27 ABHD17B BTN2A2 PODNL1 IP6K3 FRMD4A GRM6 HEXIM1 FUT3 LAMA2 ARHGAP1 TENT4A ZNF597 GNB2 ITCH EVA1C OSGIN2 BAZ1A TEX55 KIAA1191 KLHL2 ARPC5 MTSS1 ARHGAP28 ADH1B ASB1 LCE3B ZFYVE27 INHBE OR10G4 TNFSF9 OR13D1 ZNF345 PYM1 OC90 YAE1 TIMM8B AFF3 ZC3H7B COA8 RFTN2 CDYL2 NYAP1 DNAJC5B ADRM1 SLC26A8 GOLGA6L1 CSN1S1 SERPINB3 DNAAF2 SLC66A3 ZNF395 NDUFA7 MRPL47 MSL1 RAB9B FAM167B MEIS3 MACROD1 INHBB CDHR3 RAD54L UBR4 ARHGAP26 CMTM8 PPP1R3A ESRP1 SCGB2A2 AASDH ADGRA1 NDUFV3 PKN1 ZNF605 CYCS ESRRB DIAPH1 SLC38A10 PCSK7 ARSG AGTPBP1 TUBB2A SERPINE3 SUPT20HL2 OR51T1 HDAC7 CCR6 HNMT ACKR4 ASB4 RDH13 METTL1 IFT38 UPK2 ZNF512 PPP2R3A AMHR2 NRAS DPAGT1 OR10V1 CLEC5A SERPINB4 OSMR SERP1 PXMP4 C1QTNF9B ZNF23 CYP4F11 NINJ2 KCNQ5 CD28 BLTP3B VSX1 MYO10 IGFBP4 PTCHD3 RHEB IFT20 ATP10A OR4K1 CHURC1 TRAPPC8 LYPD6B SUCLA2 PDCD5 GNPNAT1 MIER2 BBS10 DIRAS1 ATP1B2 TEX29 FZR1 VSIG1 AAGAB DGCR6 SOX5 CBX3 MICAL2 PCBD1 SLC26A7 CLCN1 GJD4 HSFY1 UBOX5 ANKH AKAP12 DPEP1 TRAPPC1 PRDM2 TTC39A HMGCS1 CLEC17A ACOT2 TEX22 FASN TPRKB TCEAL2 DEPP1 SMIM17 ABCD4 RBM5 PPIAL4A NEU2 FAM20A ID2 GKN1 SPATA7 ESAM ZNF114 CTNND1 SCTR MCOLN3 ZNF835 SATB2 TCF23 TDRD1 OR4C12 DNAJC5 ACTBL2 ALPI SLC60A1 OR4A5 RTP4 EPS8L1 SOX2 KLLN AMELX EIF1B PENK TAS2R19 ITGAX P2RY1 C1QTNF12 CARF RTL6 TRNP1 WRAP73 NRM CORO6 ITPRIPL2 ASPM GNG13 NUMBL CCL5 UACA ULBP3 DOK4 AADAT BST2 PHKA2 VPS33B PRSS35 PCGF3 FRZB HDAC1 TRAM1 GON7 UNKL FLVCR1 DEFB132 ZNF248 EBP SLC25A39 DOC2B RASA4 CFAP97D1 PI4KB SPATS2L NOX4 NHEJ1 SERBP1 UGT2A2 ZNF780A CLDN12 AMOTL1
